Paper: PMC13575156 (part 2 of 18)
Source: Rummagene, which extracts columns of genes from supplementary tables. Genes are given as human symbols even where the study used another organism, and not in the table's order.

Column: 42003_2026_10802_MOESM3_ESM.xlsx-e28CPOSVZ_results-Unnamed_1
Genes (1565): PIP4K2B, HSPB8, WDR59, MX2, P4HA2, SLC68A1, GUCY2D, TBC1D8, ZNF354B, FAM135B, WDR55, OCIAD2, NETO1, RABEPK, CDH22, GPR22, FGD1, CNTN5, SPATA9, PLA2G15, SLC7A3, PLPP7, MPPED1, TENT4B, SLC16A14, GLRA2, LRRFIP2, ARL6IP5, WNT7B, ARHGAP23, SEZ6L, MEF2C, MAMLD1, GOT1, PTPRJ, EPHB1, RAB40B, CX3CL1, MTX2, PIK3C2B, TOX, OSCP1, ZFYVE28, DIPK1B, CCDC191, OBI1, PRKAA2, SNAP25, NPTX1, OLFM1, DACT1, PRICKLE1, COQ10A, CUL2, ANK2, PTCD2, NEFM, SLC9A7, CPLX1, LDB2, DPP10, SLC35E4, RTN1, SV2B, HTR1F, DLGAP4, SLC6A15, DUSP26, SCN2A, LDB3, GLCE, SNX10, MLH3, MATN1, ATG4A, AKAP7, ACSL6, RILPL1, FN3K, ARHGAP6, DPPA2, ARF3, P3H4, WIPF3, MAN1A2, RHOB, B4GALT4, PIK3CD, GABRA4, PPP1R1B, KAZN, FNIP1, ACBD5, MCF2L2, BCL3, SDCBP2, DRD1, BTBD8, KLHDC1, SLC41A2, ST6GAL2, AXIN2, SDK1, CCDC85A, KHDRBS3, LYNX1, EFNA3, MBOAT2, IDH3A, TASP1, TERT, ZEB2, ST8SIA2, WIF1, RAB26, CHODL, PDHB, FBXO7, FNDC10, TRMT9B, ZDBF2, TLR5, CNTN3, LRRC57, FKBP1B, HCN1, ANK1, KLHL18, NOL4, APBA1, TIMM44, MARCHF4, SPATA20, ZNF584, CADM2, PDE1A, CHKA, GNAO1, SRGAP1, FRMPD1, ERO1A, B3GALT5, HS3ST6, TSC22D3, TSHZ3, ADCY5, MRO, GRAMD1B, GPRASP2, ZNF239, CISH, USP2, AP1G2, SCN9A, FDXACB1, FGF18, LRRC4C, EPHA10, ANKS6, CNIH2, ODAD3, TM7SF3, RNF157, KCNK1, INHA, RGS8, SLC17A7, CMBL, NELL2, PEDS1, R3HDM1, KIT, SULF2, IGSF21, CLIP1, SPATA17, REEP5, GPR37, SLITRK1, VEZT, CISD1, LRRTM1, BCS1L, IQCE, BRMS1L, ASGR1, SLC1A6, SEMA6A, GLP1R, DNM3, RUNX2, ASL, GFRA2, CLSTN3, RNF32, MAP7D2, SERP2, RASGRP1, MAS1, ITM2C, SEMA4A, MTRES1, RNF170, ITGA3, IFT38, SESN3, CD5, ZFPM2, ZNF839, CALN1, UBE3D, PLCXD2, PPM1H, LYRM9, CADM4, TTLL1, LNX1, CASKIN1, EMC7, CUL1, XKR4, MCTP1, ADAMTSL1, TBC1D30, FAM124A, LIN7A, HS3ST2, PLCH2, CACNA1E, HEXA, PCDHA1, RNASEL, CARMIL2, FAABTP, PITPNC1, GPR143, PWWP3B, TMEM74B, TRIM36, B9D1, CCDC74B, SLC29A2, PPFIA4, RNF128, FAT4, JPH1, THNSL1, CPEB3, TSPOAP1, LDAF1, CNNM1, RUBCN, DNAJC27, PBX1, GRIK3, PRMT8, FAM43B, BBS12, MSTN, TMEM181, RELN, NLRP9, ENTPD6, TMEM117, PARVB, CCDC47, AGL, NTRK3, FNDC4, TXNIP, SLC23A2, CLGN, SGCD, THY1, GUCY1A2, ATP6V1C1, ATP6V0D1, ENDOD1, EPB41L1, COL6A3, FOXJ3, NBEA, TDRD12, PTEN, NPEPPS, INSYN1, SCN3A, SPINT2, RRAGD, EPPK1, ANKRD44, FBXL17, ADPRH, NRG3, HEBP1, INSYN2A, TMEM9B, DYNC1LI1, PPARGC1A, PDE9A, KCNIP1, RTN4RL1, LYSMD2, SPIRE2, LYVE1, FBXL2, SLC24A4, LCMT1, GOT2, KLHL3, SYT10, SGSM2, TMEM59L, MAP3K9, CHID1, SLC4A10, PIGF, VSTM2B, KCNMB4, COMMD4, STX18, TRPC7, NOMO1, DNAJC7, KY, LARP6, KLF7, GABRA6, KLHL1, CD8B, LMO3, ZNF566, RGS4, AMIGO2, FAM81A, MISP3, CCDC159, SLC19A1, SDR42E2, SEL1L3, CFAP97, PCDH1, FBXL4, BCLAF3, IKBKE, CD83, AK1, DCDC2, CHRNA4, CNKSR3, NWD2, ADAMTS8, CPNE4, GDF5, TRIM2, STXBP5, PTPN5, UNC13C, NCKAP5, NRSN2, FAM3C, TRIM67, GRM7, SHFL, SIAH2, NGEF, ATP2B1, STXBP5L, OSBPL6, TPPP3, ARSK, ERLEC1, IDH1, MICAL2, SYK, HRH2, NARS1, LINGO1, RAP1GAP2, FADS6, DR1, GSG1L, DLGAP2, DZANK1, CPEB4, OSBPL3, DLG3, EPN3, PKP4, CCDC149, GRIA1, QDPR, TMEM68, SPON1, MTCL1, DRC7, LGI2, DENND2C, PRRG3, RUNX1T1, CRYM, BLCAP, FRMPD4, SERINC1, MAN1A1, RSAD1, P3H3, ACP2, SPON2, CFAP74, CIBAR1, GNPTAB, DSC2, PEAK3, CRIM1, HTATIP2, TMEM35A, GRIA2, NAB2, ZDHHC14, GRB2, RIMS2, OLFM2, RAB18, NEURL1, CHRM1, RASL10A, CCDC126, ACOX3, RFESD, PLEKHA1, CDK5, IFT25, OSBPL1A, SULT4A1, CHRNA7, BID, AKAP1, SPX, FKBP6, STRADB, RCAN2, DUSP9, SPRYD7, DNAAF10, GCNT1, DAAM1, ABCA5, PABPC5, CCDC148, CLMP, ATP8A2, SSBP2, DNAJC6, PCMTD2, SLF1, MFAP3L, SHISA9, MAN1C1, RAB15, LONP2, KCNK10, ASTN1, SUMF1, IPO5, SEC11C, TNNT1, PRDM8, B3GALT2, TEX15, GALNT12, VCAN, INKA1, FAF1, SLC25A26, ACOT7, PPFIBP1, NYAP2, TRIM7, STYK1, CRHR2, MDGA2, PPP1R9A, GPR176, NECTIN3, GOLM2, FAM135A, IQSEC2, ERC2, DRAXIN, TRNP1, MAPRE3, TRPV2, CLEC2L, TOX3, GLT1D1, PKHD1L1, CYP26B1, POU2AF1, ARL2, TUSC3, IFNGR2, LRRC37A2, NAV3, CYP4X1, DOC2A, C2CD2L, NSG1, SETD6, PLCB1, BRINP1, CFAP410, LHX1, HCFC1R1, LGI1, INPP4A, MLLT6, KIF3A, ARHGAP44, SYT16, PDGFA, CPNE6, GPR155, PLCD3, NDRG3, TRIT1, HS3ST1, RAB12, MATK, B4GALT6, PTK2B, MMP16, SGSM1, PCDH9, STOM, PLD3, APP, ARL8A, TTC23L, BMAL1, TMEM165, NR4A3, ARL4C, RHBDF2, SEZ6L2, ATP6V1H, RDH12, FASTKD1, LMCD1, COL14A1, GRM3, ADAT1, SH3BP4, LRIF1, GUCY1B1, MPP3, PALD1, CARMIL3, NMNAT2, CHRM3, FHDC1, AFF3, NREP, TEX14, DOK4, NALF1, PPP2R5B, NETO2, CES1, ITGB1BP1, PPARGC1B, DIPK1A, ZDHHC23, SH3GL2, CMPK2, SPEF1, SPTBN2, LRATD2, PCSK2, KCNV1, NCDN, RGS7, CAT, EDN3, ITFG1, UBXN2B, FMN2, MRPL34, ARRB1, HS3ST4, FKBP1A, RCAN1, EBF3, KCNK9, PTPRT, SLC22A6, CCK, NXPH3, ZNF692, UST, MGAT2, ZNF280B, ETHE1, YDJC, PCMT1, HPX, SCD5, ZDHHC9, IMPDH1, KIF5A, BDNF, GNAL, PEX1, MMAA, MAL2, CCDC71L, PCSK1N, SH3KBP1, DAB1, FRMD6, FBXO2, CDIPT, SLC30A4, ITGA2B, ARHGAP20, CADM1, RNF182, ADA, ZFYVE19, PLCL1, NECAP1, JPT1, GPALPP1, IFRD1, SCN3B, SLC6A11, CFAP47, KCNIP2, RASL11B, RELT, TBC1D19, FH, KIF9, ITPR1, CELF4, STXBP2, NEBL, FAM163B, XPR1, EXTL2, ATAT1, KIAA1549L, VPS50, TDRD7, TENM2, FBXO6, PEX3, FAM20C, PPCS, ADRB1, EEF1A2, SLC9B2, GAS7, JAKMIP3, B3GALNT1, NENF, CDC42EP2, SLC26A6, OCIAD1, SEC24D, HYDIN, CFAP100, FAT2, PRELID3A, CHAC1, TTC13, CYRIA, OPA1, THG1L, GCC2, CNTNAP1, RNF112, CD6, PAPPA2, CDS1, LRFN2, REEP2, RBM11, CRHR1, JAZF1, GRIP2, RBM24, BTBD10, CAPNS1, NR1D1, MRPS22, ASB13, PSD2, STMN2, LRFN5, INHBA, NAB1, PSD, SUCLA2, ANKRD34A, CYP2U1, PECR, NTM, SLC9A5, PRRT4, LRRTM2, AGTPBP1, DRP2, CFAP221, ZBTB49, KGD4, EPM2A, RIC3, LGR5, ZNF624, SRPK2, SMAP2, TPBGL, OMG, NRG1, TMEM231, GAS6, CAMK2A, TBCB, PPM1E, PTPRD, DRD2, FAM234B, KCTD13, GRID1, SLC9A6, TTC22, JHY, YWHAZ, ABCC8, PNMA2, VMO1, SLC26A11, SYT4, PREPL, MCRIP2, PALM3, NLRP3, GRINA, CAPN5, VLDLR, DCLK1, SSX2IP, TMEM108, ATP6V1A, CADM3, CACNB4, RYR3, ZC3H12B, RAB23, FASTKD2, STAMBPL1, ACTN2, ABHD6, ACSL4, RAI2, TADA2B, EPCAM, RTN3, ETNK2, ARRDC1, CACNG8, MSRA, SOX5, PLPPR4, OLAH, PRDM12, WASF3, ATP1A1, TMEM17, LRFN1, ACADSB, RYR2, PTPRN, ANKDD1A, TAFA5, KIFC2, PTPRE, HSD17B2, SARAF, CLASP2, CDH13, PLIN2, NR3C1, ABHD12, SUSD4, LRRTM4, ASB2, CCDC62, ANKH, ZNF782, CACNA1B, PTCHD3, GCNT4, ROR2, NECAB1, FEZF2, KIAA1549, CTNND2, CHL1, KCNK3, ITPRIPL1, CAMK1, HIP1R, PNPLA6, GPRIN2, SLCO3A1, OPLAH, TNS2, PPP2R2C, SCUBE3, C8B, AFTPH, TCP11L1, KCNH3, LRG1, OPCML, ADCK2, ERMP1, RAB3C, LRRN2, KIFC3, LRRC8D, PMM1, FBLIM1, RNF175, RIT2, DLEC1, SAMD8, ADAM23, BACH2, CARMIL1, AGO4, GALNT9, RSPO3, RHOU, CHRM2, ENOX1, LRP1B, FARP1, VPS13C, PRXL2B, EMC2, SCUBE1, SECISBP2L, SLC6A7, GOLGA7B, CRISPLD2, MINPP1, GABRB3, NCAM2, KIAA1217, LGALSL, KCNMA1, MYCN, PPFIA3, SLIT3, NPY, WDR47, CADPS2, PHF24, OR2B2, VASH2, ANKRD46, TRAPPC3, ALDH1L2, CYS1, GPR75, MYRIP, TMOD3, STMN4, SERPINI1, CDH7, ATRN, ME1, ATP6V1D, CSPG5, CA11, SLC24A2, FCRL6, LRRC3B, ZDHHC22, ADCY1, DYNC1I1, RAB33B, NEDD9, ATXN7L1, DOCK3, HARS1, POMGNT1, CORIN, DNAJC12, ABLIM1, SPATA7, CHMP2B, NOTUM, MAP2K4, RIN3, TTLL10, TRPM8, OS9, NME9, ERI3, NLRP1, UBXN11, EFCAB5, FOSL2, PRKCQ, ARRDC2, ZBTB7C, CAMK2B, HIVEP2, NCALD, FOXQ1, FIBCD1, OSGIN2, GLRB, NPAS2, NCOA1, TSPAN7, PEX5L, BIN1, YBX2, HHIPL1, VPS26C, PTH2R, NEXMIF, CNTN6, FUCA2, RPRM, GET1, ADAMTSL3, MAPK9, SLC12A5, NDRG1, SERTM1, F8, IFT52, SNX30, CRIP2, B3GLCT, SLC35F2, B4GALNT1, GBA1, PRUNE2, DKK3, PRKCB, PRICKLE2, CFAP69, ADGRL1, NTRK2, NTN4, MPP2, CDHR1, CHSY3, ABHD2, MAP3K6, INPP1, MCU, CACNA2D2, SNX7, ATP6V0A1, SKI, ABI3BP, SLC9B1, RDH11, BBC3, CDC40, BLVRA, TDRKH, CCSAP, TRMT5, CYP46A1, KDM4C, NPHP3, BEX5, SLC38A7, MEIKIN, ELOVL4, USH1G, KHDRBS2, SEL1L, CPXM1, PARP8, SYNGR3, LYPD5, DCAF6, CALB2, TMEM130, GPNMB, ACAT1, DOCK9, LPGAT1, ARPP21, RASGEF1A, CCKBR, B3GAT1, GABBR1, SYNC, PLPPR5, SSBP3, MRPS30, SCMH1, CPVL, TRIM60, GRIA3, LRRC3, TTC9, MARCHF2, PGM2L1, CACNA2D3, MGAT4A, RORB, PLEKHM3, SHTN1, RGS17, TIPRL, AKAP12, ENTPD7, DYDC1, SYP, NAGPA, LPAR3, TNR, WNT9A, SACS, NR4A2, ACOT2, MARCHF9, CERS4, LYPD3, GPR63, TNNC1, WDR7, PRKCZ, SDK2, WDR41, LORICRIN, TRIM71, CAPN1, KCNA6, ARHGEF9, ARAP2, KCNK12, CCN3, YWHAG, TRPC5, CARF, PACC1, GOLT1B, SEMA3E, ELMOD1, RHOD, ATG5, SLC25A12, OXR1, ALOXE3, SYT3, TRADD, TRPM4, CAMKV, TCEAL1, ITIH5, AMPH, PIGB, RIPOR1, RGS9BP, UAP1, RTL4, ARFGAP3, CLIP4, LCLAT1, CD274, ZNF18, DEPTOR, SLC25A16, RPP40, LY6H, RUNDC3B, CHST11, MYH4, PRSS35, CLCN4, BEAN1, SCN2B, IGFBP5, RIMS4, TEX2, KLF10, HMGCLL1, MTIF3, DUSP7, KIF26A, PGK1, ZNF248, CNIH3, GAP43, PADI1, ANKRD13C, SLC29A3, SPPL3, LCORL, HTR6, LRCH2, NRG2, CAMK2G, SLC41A3, TMEM132A, ST8SIA3, TICAM2, RAB11A, VMP1, SERINC3, ADGRA1, CPNE5, SYT14, CACNG4, KRT28, KLHDC8B, NMRK1, GPR6, COPRS, EML1, RNF144B, GABRG2, UBE2QL1, PSMF1, HS6ST1, FITM2, PPP1R3B, PGRMC1, SV2A, MCPH1, ZNF641, ADAM19, KERA, NRXN2, DNAJB2, NDFIP2, CPLX3, ARPC2, DSCAM, GRM5, ASB8, PGAP3, RHBG, HTR5A, MAP3K21, IPMK, SNPH, ATP13A4, ANKRA2, ATP6AP1, ARHGEF3, EPHA7, NSF, CREG2, DISP2, GABRA3, PDE2A, ARMCX1, MRPL19, ARHGAP40, CPLANE1, DLG2, GABBR2, GARNL3, PTGER4, METTL24, JAKMIP1, HECW1, RIMBP2, BMPER, ADCY2, LHX5, CEP126, RAB3IP, SOBP, PLPP4, STUM, MEIS3, SSC5D, NUDT13, PDZD4, CACNA1C, PTGES2, EDA, PFKFB2, TOGARAM1, GDA, C2CD2, NFX1, GABRA1, SCX, PRKCE, AHI1, HOMER1, PPP1R1A, MYLIP, SGMS1, GFRA1, CCDC80, RFXAP, EFNA5, SLC6A9, ANKMY2, GPR85, LHFPL5, KCNJ4, FNBP1L, LMX1A, ADCY8, LRRC73, SLC28A2, TBKBP1, PKDCC, PDIA2, SMIM17, CTNNA2, GREM1, GDPD5, SMARCA2, IFT172, LIPH, PPFIA2, GHR, ZW10, PRRT1, ZNF385B, SYNPO, DENND4A, DNAH1, SEPTIN11, SEMA3D, MELTF, MFSD12, SPARCL1, GPR26, NCAM1, PHACTR1, DTX4, TMEM63B, TKTL1, MTUS2, VXN, KCNT1, TRIM23, ATP6V0B, PLPP1, LYPD6B, KATNAL1, UFM1, DIP2C, TMEM71, FAM163A, DLAT, ABLIM3, GALNT18, INSYN2B, HCN3, KCNJ12, DPY19L3, TMEM178B, CDKN1A, RAB3B, SLC35F3, HECTD2, DEGS1, CAMK1D, DGKB, BAALC, TUBB3, LRRC74B, CCDC88A, FHOD3, TP73, SORCS3, MAP9, SFXN2, MAPT, TTLL3, PCDH11X, ARHGEF37, KCNH4, TIMP3, PPP2R5A, AMN1, ABCB6, CNTN4, TEC, PFKP, MFSD6, ZNF420, EPHA8, RARG, KCNC4, EIF5A2, STPG4, FHL3, POU2F2, PDXK, NUDT9, SLC29A1, DNAJA2, WDR5B, KLHL5, PCYT1A, GGNBP2, SYT7, SYNPO2, PROSER2, CXADR, PM20D2, SLC7A4, CEP44, BRINP2, NAPB, KCNJ3, IQUB, FAM169A, FAT3, CAMK4, SH3GL3, ALDH1B1, MBP, VPS37B, PPP3CA, COMTD1, SLC2A3, RGS9, PRKACB, RAB2B, QPCT, NRBF2, PDE4B, CST3, TOMM20L, MAN2A1, ADAMTS3, KLHDC9, INA, FAM110B, ATP6AP2, KIRREL3, GPR12, KCNQ4, CR1, ECRG4, ABLIM2, FAM78B, CCDC112, PIGX, ACVR1B, CACNA1A, PCNX1, CSMD1, CNDP2, DHX57, PKN1, LRRTM3, EPDR1, ADGRB1, ELAPOR2, SPRN, CAMSAP2, GPR21, ADGRL3, KNDC1, XXYLT1, LINGO2, ZNF133, FCHSD2, PTPN11, ZC2HC1C, SCG5, SLC1A1, FADS3, PNPO, ARHGAP12, SCAPER, CHST10, TBC1D23, PROS1, CHST1, KCNA4, PDE8B, SNAP91, RBFOX1, NCKAP1, MRAS, FBXO17, PAK6, ZNF713, LZTFL1, TTLL7, TCTN1, KLK5, SLC60A1, BBS5, OLFML3, DIRAS2, VEGFA, NRCAM, GAL3ST3, FRZB, NLGN1, KRT222, SLC4A8, SLC25A4, MB21D2, COL26A1, S1PR2, CACNA1D, VPS13A, TRUB1, NPHS2, JAKMIP2, PCSK5, PIPOX, ALS2CL, TMEM240, CA8, SLC22A4, HOMER2, COQ8A, RAB2A, LMO7, TLN2, RGMA, HS3ST5, SLCO4A1, ABCA9, BPHL, HPSE2, CLTB, DCAF17, SCAMP1, OSBPL10, FBLL1, INPP5J, PPP4R4, SORT1, GDAP1, SRD5A3, PHYHIPL, NFKB2, TIMM21, NAMPT, AMZ1, CLRN2, PTPRZ1, AIG1, AGPAT3, WLS, PDXDC1, RAP1GDS1, WDR31, SLC45A1, PCDH10, MACROD2, FGF12, REV1, ATOSB, ZDHHC6, CSMD3, CBLB, NT5C1A, TRPM3, CACNA1G, ABHD11, WASF1, TMEM145, RALGAPA1, PROKR2, ALKBH8, RIBC1, ADRA1A, NRXN1, FUT1, DPF1, PINK1, REPS2, PLCG2, SIK1, CTSF, LAMP2, FXYD1, PLD5, RIMKLA, DLK2, SLC35F1, CBLN1, NEFH, CKMT1A, CNTN1, MIOS, PPP1R14C, BCL2, SLC7A14, ADAM11, MAPK4, BBOF1, MPV17L, PSTPIP2, RNF125, LARGE1, BMERB1, SHANK3, GPD2, CTTNBP2, HRH3, MMUT, ISYNA1, AHR, LPCAT4, NDRG4, SERPINB8, LRRC46, VIPR1, MTMR4, GNAZ, RDH13, PIP4P2, DDX4, FUCA1, LSM11, ABI1, WFS1, CHGB, FAXC, KCTD17, CAMLG, SHISAL1, COL13A1, TTC3, SCN8A, ICAM1, EDEM3, CIB2, TANC2, PTPRA, FIG4, GABRB2, SMYD3, LUM, SYBU, CPNE8, FAM199X, RIPK4, TMT1B, GABRA5, MAGIX, NIN, SIDT2, GGT7

Column: 42003_2026_10802_MOESM3_ESM.xlsx-e28CPOSVZ_results-Unnamed_12
Genes (1575): PIMREG, RBM4B, CUX2, LTBP3, SLCO5A1, DUSP14, SEMA6D, RAD23B, HPS3, KCNQ5, ECT2, MACROH2A1, HGF, CD93, RPRD1B, ELAVL1, WWTR1, NPC2, ETV4, CLRN1, AHNAK, BTG2, GPR156, DIRAS3, KPNB1, MYH11, ACSF2, NR2E1, TCF25, UNC5D, PDGFRL, SOX8, CMTM1, DDX39A, MN1, PLVAP, MMP15, TESPA1, SFRP1, AADAT, PLS3, ZIC2, TCF7L1, PODXL, GJA9, OLIG2, ARVCF, PLOD2, SUSD1, HSD17B10, SAAL1, NEUROD1, RAD51, TOP2A, APH1B, CENPN, EGFR, SLC46A1, CHTF18, CDC34, BTG1, PHIP, SP2, KIF23, FAM43A, HAUS4, CENPL, CDK1, SCRT2, AASS, APBB1IP, CYB561, ELP4, ARHGAP25, OTOG, FKBP5, CD99, PDZRN4, SETBP1, RHOG, MEST, PPARA, GINS2, FSTL5, LRP5, FAM114A2, PRKRIP1, VIP, CENPF, SELENOM, ARHGAP27, ZNF395, SCUBE2, TMEM26, ATL3, ZFHX3, NOS1AP, TOMM40, SPATA6, ST18, HNRNPM, CREB3L2, PCTP, TLR4, BST2, VSIR, COXFA4, ZNF438, TEK, POLA1, KAT6A, ALDH7A1, FRMD4A, MTMR7, ITGB8, EEIG1, MLEC, FANCC, NOP14, CHST3, HMGA2, SLC52A2, EIF2D, SPATC1L, GSTM1, HOPX, SMYD2, ATP10B, LAMA1, SLC17A6, MEN1, RPL13, SH3RF3, SOX6, SDC2, IQGAP3, CILP, FGFR3, NFYB, FOXO3, COBL, CEP135, TMEM97, PTPN4, SFR1, HLX, ROBO2, SGO2, DHRS3, OLIG1, PMEPA1, LZTS2, RAD18, NAA38, COL11A1, TSPAN11, PLXNA2, GRAMD2B, NIPBL, PTPN13, BMP4, GINS1, FAAP24, ZNF3, AFF1, EMP1, ZNF34, SRCAP, MYO9B, RNH1, XRCC2, RTKN, NOTCH2, FGFR1, LCP2, HSPD1, SMARCD3, TGFA, RHPN1, PKN3, GRB10, CUX1, HHEX, C1QB, STXBP4, PEA15, TLE3, DOCK1, MBOAT1, RPA2, HCK, DNMT1, BRD4, MICB, BBX, KCNAB3, PRDM16, CPNE1, FANCG, E2F8, S100A13, IGFBPL1, SLC25A48, TET1, SVIP, ZNF764, PARPBP, ACTN4, SPOCK3, NXPH4, DNAH5, NOTCH3, MELK, UHRF1, HAT1, PLCE1, CCDC34, TMPRSS9, TREML1, TEAD1, MIS18BP1, OAF, SEMA3B, ABI3, TCF19, MAP3K1, COXFA4L2, TP53I13, TACC1, PHGDH, FZD6, BCL2L12, ALOX5, ACSL1, REPS1, CECR2, PDGFD, RFLNA, BBS4, STRIP2, SYNRG, MMS22L, RUNX1, DHDDS, EPB41L5, CD86, GIMAP4, XYLT1, TUBGCP3, ZNF703, CREB5, CCDC167, GLIS3, MTHFD1, SPATS2L, CHD2, SPATA13, ITGB1, DCTD, RUMY1, HDAC9, NNT, RALBP1, E2F7, TGFB3, TBL1X, ERI1, TNFRSF19, AGO1, TNFRSF11B, S1PR1, RAC2, SEPTIN8, ATM, SLC1A3, LRRC58, PIK3CG, ARHGEF39, INCENP, PER3, TMEM256, CAPG, GAS1, EMP3, MSI2, RGS3, REXO1, ZSCAN30, EPB41, ALAS2, GRID2, CEP63, RASSF8, ATAD2, HSD17B7, PPM1D, ESPNL, TMEM100, CTNNBL1, TFAP2D, CEBPD, MGMT, EPHB4, CRLF3, CASQ1, SLC25A21, SYTL4, LAMA4, DLX5, ATP11B, PREX2, GPC2, PIEZO1, FZD1, SLC43A3, CD34, DDO, CDK4, CIT, ANXA5, DSN1, TRMT2A, SEMA6C, VCAM1, RASGEF1B, NKX3-1, ZNF366, STRA6, GALNT10, UQCC5, SEPTIN9, ID4, CCDC177, ARHGEF7, PAXIP1, CDC42EP4, EFS, GASK1A, TENM4, ATP1A2, PLSCR1, KIAA1958, RAB8B, ALDH16A1, LHX2, CRAMP1, LGALS4, NUP93, PLEKHG1, AURKA, LEF1, STING1, AKNA, TNS1, PARD3B, MYT1, PIP4K2A, RBMS2, TMEM123, CRKL, FLVCR2, DUOX2, ARHGAP42, KIF15, KATNAL2, CUTC, INVS, ANO3, CDPF1, SEMA3G, RHOJ, CLN6, SFMBT2, MFAP4, PABPC4L, ANP32E, HELB, LATS2, CHTOP, LMNB1, RBM23, PRKD3, HEY1, PNRC2, SKP2, DIAPH3, PAM, IRF2, CSF1R, PTPN14, VWF, DEPDC1B, AKT1S1, CTBP2, ARHGAP19, IRS1, BLNK, GTSE1, CLIC4, CYBA, FAM53B, DCT, CBR3, AJUBA, DLG1, ZBTB20, QSOX2, MYO1B, FST, ZXDC, XRCC3, C1QA, ZNFX1, RIPK3, POU3F2, NACC1, SNRNP25, PLCB4, PIAS1, SCN5A, PALLD, NFATC4, TMEM164, ILDR2, CTSH, ETV5, HNRNPF, FRRS1, DISP3, ITGA6, PHETA2, LRP4, TEAD2, MRPL11, E2F1, SP100, SRPX, TLCD3A, FBXO34, SEPTIN2, INPP5D, TM4SF1, RTKN2, SPI1, PROM1, HAVCR2, VAX1, ADAMTS4, SCD, SPART, TUBD1, BUB3, HBQ1, HMOX1, RCOR2, FUT9, MRC2, RGS10, COL27A1, MED12L, PARVA, IFITM2, HEPH, ZNF219, POLG, PBK, CHPT1, CARHSP1, WDR72, ACAT2, JUN, TNC, APPL2, RND2, YJU2, AAAS, DUSP10, AUNIP, PID1, SHISA2, RPS21, CBFB, PTCH1, SP1, CETN3, ZFP64, NTN1, MDGA1, OPN3, CCDC88C, USP1, TIPE3, BRIP1, KIAA1614, RAD54L, LIG3, PDLIM5, ZSCAN29, UPF3B, UGDH, LAMC1, SLC15A2, CCNJ, GPT2, LFNG, UBE2S, FHL2, ZNF646, SSTR3, CHD6, STK3, GPX3, IGSF10, NOTCH4, MYO10, NDP, CBLN4, SLK, CDK6, SYTL3, TRIM41, NUP37, CYFIP1, ORC6, SPAG5, TMTC1, RFC3, ALMS1, CBX2, CUBN, MPPE1, ASF1B, ANGPTL2, PLEKHG3, HABP4, HCFC1, TRIM5, MS4A4A, DECR1, ZFHX4, MRPL23, TBC1D20, ITPRIP, LRRC51, SLC2A1, STIL, SLC39A1, MYBL1, CHCHD3, ONECUT1, E2F2, ARHGAP17, TSPAN15, ANO6, BTG3, SCNN1A, CKS1B, RFC5, CCDC102A, ITGB5, SESN1, STAT5B, RHOBTB3, EMX1, MEGF10, LUZP2, METTL13, ANKRD39, CD151, RHBDD1, USP40, MMP25, GRPR, SHB, CRYZ, KNTC1, SERP1, CRYBG3, ZNF608, AP3B1, TJP1, AGFG1, MIMS2, ECSCR, MINDY1, ELAVL4, NEDD1, BMI1, AQP5, ALKBH2, MYEF2, PAG1, ID3, FOXN4, ELN, GAMT, STAB1, VANGL2, NANP, ANKRD13A, TFRC, DDR1, CCDC134, MANSC1, GJC1, LRIG3, UNK, CENPW, GIT2, NELFE, SLCO2B1, LAMA2, NEK7, STAT5A, VAT1, FGFR2, MAP3K4, INPPL1, EXOC4, MRPL58, AHSP, SUCLG2, FBXL14, QSOX1, ETS1, TCF4, CLDN5, HDAC7, KANK1, ASB1, CX3CR1, SCRG1, INTU, MED28, SPEF2, FPGT, SPARC, DEUP1, PLXNA4, MCM3, CDC25A, JARID2, SHROOM4, ALDH2, PIH1D1, ISL1, FOXF2, NUP214, PCLAF, STON2, TRIP10, KNL1, FANCD2, PCDH18, ELOB, NMI, TK1, BRF2, SSRP1, MYH9, CHD7, DMRT3, TRIM47, DOCK6, CRB2, NRP1, GFAP, SHKBP1, NQO1, ZFAND3, CPT1A, STEAP3, ZBTB7A, NRARP, FUT8, KIF18A, NCAPD3, IGFBP4, EMP2, BUD23, DBF4B, EGFL6, DLL4, POU3F3, MRPL54, HPCAL1, USHBP1, ABCA1, IGF2BP1, PRDM13, INO80B, POLQ, HES6, PPDPF, CDC45, SRXN1, KIF14, POU3F4, PTPRS, PPWD1, HEXB, SHE, MCM2, IGDCC3, TMCC3, SPHKAP, EBF4, PRKCH, ABCD2, BAG3, EFHD2, AMPD3, EZR, TSPAN33, PMCH, PCIF1, ARFIP1, GCDH, TIPE1, PMP22, SLC30A1, CCSER1, CCNE2, PSMB9, CA14, NXN, RASGRP3, DAZAP2, ESPL1, TMEM131, RFTN2, KIF24, XAF1, GLYCTK, SARDH, PLAT, SLC35B4, ABCB4, MED27, PTX3, BARD1, CDKN3, NFATC2, ADARB2, ZNF704, RALY, GTF2IRD2, RNASET2, CDC14A, RTL5, HAUS8, EBF2, RCC1, JAM3, MID1IP1, MTHFS, FZD3, FIS1, SHC3, NCF4, SELENBP1, ARID2, MAP3K14, DIO2, FANCA, PYGL, GLDC, SAP30L, LIN9, ACO1, CSF1, USP39, PNP, MTUS1, ZGRF1, FRMD5, STK38L, LDLR, SMARCA5, SKAP2, ZNF70, RNASEH2B, MRPL28, RGS2, KIF11, ZNF48, FOS, SPC25, ITPR2, TYMS, CHST14, WASF2, SALL4, GLI1, LRRC17, SREK1, NTS, PTN, NEK9, LIPG, POLE, ARID5B, CENPM, POLA2, SCPEP1, MEX3A, TARDBP, ADAMTS19, BAZ2B, GEN1, TRAF4, PLK4, ST6GALNAC3, HDGF, DMRTA1, ERAP2, SP9, CEP128, SOX2, GSTM3, EPHB2, PI16, GLI2, TPM4, PIF1, EPB41L4A, RAB32, TIMD4, SAMSN1, RGS18, KIF20A, CNOT3, ZNF143, BUD13, ADGRG1, MID1, PIK3R6, ZNF507, CALHM6, F2RL2, WSCD1, IFIT3, GATA4, CDH20, HIRIP3, NDC80, TNFAIP8, CENPS, FOXO1, CDH5, COMMD9, KIF2C, CCDC33, PIM3, FOXP4, DHCR24, ASAP2, TIMELESS, PPP1R13L, MSS51, PPID, AHCY, SLC25A20, CD180, ZFP36L1, GAB1, AP3M2, ZWILCH, MSN, ACVRL1, MOB3B, SETD9, SNAPC3, MXD3, PHF21B, DLX6, PPP1CA, UACA, MRPL48, CDKN1C, ABHD4, EED, HUNK, CUTA, COL6A2, CD2BP2, KCNH6, SLITRK2, PDGFRB, SAPCD2, TLN1, KCNJ10, TCF7L2, PTPRF, ADORA3, TAMALIN, AP1S2, CGAS, MCM4, ESCO2, MTHFD1L, AK2, GYPC, LGR4, BRD1, NID1, TRAF5, CPA4, COL18A1, TBCCD1, VCL, TMEM178A, AAMDC, FLNA, RACGAP1, ADCYAP1, RHOQ, GSTT1, XKR5, MED12, DAP, GSTP1, MAP3K7CL, TMBIM1, ZDHHC8, THAP7, NPTX2, FOXD1, FAM89A, MTBP, CXCL12, SERPINH1, NR1D2, TGM2, CCNA1, NCAPD2, NCMAP, NRN1, CRB1, RP2, CCDC18, TRIM56, BANP, ABCC9, GTF3C4, USP16, BCKDHA, PALS1, ARHGDIA, FLT1, CDCA7, HTRA3, SERINC5, MYO5B, PRXL2C, TMEM63A, FKBP4, KHNYN, DUSP16, SLC25A39, NUMA1, DNAJC1, TAF1, KDM3A, CEP55, TEAD4, NAPEPLD, SMPD2, MKLN1, TMPO, SOX10, PON3, CIP2A, BRPF3, MBNL3, TFAP4, GINS4, CCNB2, ASAH1, LRGUK, GDPD2, MTERF1, HNRNPA0, TBC1D5, ZNF280D, SMAD6, TJAP1, HELLS, MANEA, PHF8, GNA15, CENPE, RB1, TAB2, VEGFC, CWF19L2, CDK2, GBP1, RANBP1, EZH2, GSTM2, SOX9, CDCA7L, NEK2, UBE2T, TTLL8, CA12, LHX9, PTBP1, SEMA5A, RAMP2, DUSP1, EML3, TRIM35, ZCCHC3, PLEKHA7, KLHL13, CENPI, SAE1, TRPS1, MAP3K20, SLC39A11, PLEKHG2, PPM1B, FAM181A, TROAP, LBR, RASSF9, ACADM, THOC3, LRRC18, SMC2, RBPJ, PHC2, NPB, TP53RK, NCSTN, REM2, SLC67A2, PRMT6, RAD54B, BUB1B, TMEM187, MDFIC, RAD51C, FAM120A, LOC102724560, SNRPB, CBLN2, AMOT, PABIR2, TSPO, GPSM2, RGS5, STK39, RIF1, ARHGAP11A, CDC14B, RPS14, PROX1, SLC35G2, GJA4, HNRNPAB, F2R, ITPRID2, ULK1, TSPAN4, SIX5, PPP1R36, BAZ2A, PEMT, HYKK, AP4E1, GCNT2, FAAP20, MGST2, DEPDC7, NUDT1, CRISPLD1, ZEB1, NCKAP1L, RUBCNL, CNTN2, CDCA8, MYO1H, CDK18, TMEM204, TMEM98, DBI, KCNH8, OST4, MAML2, GAS2, TMEM134, CD164, PAAF1, PALB2, SPC24, SIVA1, STX4, NFIC, HSPB1, CTC1, MYOF, CERK, LANCL3, CDCA3, MLF1, INO80C, BTBD17, MGME1, BMF, SUSD6, TOPBP1, CELSR1, ZNF771, FANCM, CTNNAL1, TTK, CASC3, KCNH7, STK24, YAP1, FSTL4, BHLHE23, ATAD5, SLC7A1, ACP1, CCND1, KIF18B, GTF3C1, SMC4, TARS1, RETREG1, SYT2, SALL1, STC1, LDLRAP1, MRAP2, MMP14, TCF12, FYB1, FGFR1OP2, CENPT, SYDE1, UBA7, SRSF4, SLC4A4, ARAP1, SAP30, PTGR3, MVK, SLC35E3, ITGA4, MOXD1, COL6A1, LRP8, MEX3D, MIIP, ZNF521, IFT43, IER2, DHX38, NT5DC2, TBC1D31, ARHGEF26, BARHL2, NEUROD4, MT3, P2RX1, ANP32B, SHCBP1, MAGEL2, TEKT1, POLE3, SCARA5, SLC24A1, LSM4, BORA, ASH2L, CD14, PCM1, GATM, IGSF11, FIGN, SEC23B, ZIC5, CIBAR2, ARHGAP28, HTRA1, SOX21, MYB, RPL28, ATPSCKMT, PEAK1, ARHGAP18, COL5A2, FRMD8, IRF8, TBXAS1, TRIB1, ACLY, SPPL2A, MEIS2, TMT1A, ENG, TTYH3, RAP2A, XTBD1, FOXN3, ZBTB7B, H2AZ2, POU3F1, BMPR1A, CSRP1, B2M, CKAP2L, RFX4, FKBP10, PTPRK, PEX12, RPL11, CDC42EP1, GHDC, TAGLN2, HACE1, LLGL1, ZNF536, FAM181B, ZNF184, SKIDA1, MMRN1, DEPDC1, PALM2AKAP2, ARHGEF40, CAVIN1, ZBTB46, CCDC8, GRAMD1C, SOX1, SLC12A7, CCDC180, ADGRD1, MCAM, DOK5, H2AX, HEPACAM, NDST4, PRKX, CALR, TANC1, KCNN1, HES4, RAD51B, BLM, NEIL3, ZNF664, ZSWIM4, DCBLD2, MRPL44, KMT5C, ID1, KIF19, KIF21A, SRRT, TACC3, EOMES, INSM1, NHLH1, MCM6, NLGN4X, SPRY2, ROBO4, MCM5, TIE1, ZFP36L2, PLCB3, DRG2, EPHA3, P2RX4, CTNNA1, MPLKIP, TEAD3, TRIP13, ST8SIA5, DNAJB1, FN1, PRKD2, IL1B, ILF3, SYNE1, PDPN, TJP2, PYCARD, GLI3, FBXL7, PLSCR4, MIS18A, CORO2B, S100A6, NXT2, DOCK5, SLC2A8, EPHA2, LITAF, CALD1, LAPTM5, OSMR, CTSC, DIPK1C, CEP72, CMTM5, MKRN2, SP8, TXN2, RIN2, SLC4A2, PPP1R17, CNNM3, OLFML2A, DLL1, ASAP1, GBGT1, POP1, EPS8, LPAR4, CHEK2, RBM15, TMEM54, CNTLN, ELL2, SMO, HFE, FZD8, DCPH1, SLC7A2, CENPP, GULP1, CCND2, RCC2, LIMCH1, BEND7, HES1, MAGI1, PAX6, EFNB1, EMX2, HPS1, CYYR1, ANTXR1, STK17A, BOC, DENND1B, SNX8, NSL1, PCK2, HSPG2, MYH14, NHSL1, DBF4, USP28, IL11RA, DERA, MBD6, HMBOX1, PLEKHO2, RNF122, L3MBTL3, IL6R, BTBD7, AMOTL1, AQP4, RHOBTB1, LSM3, IRF5, CD84, DMRTA2, MMD, PRAG1, JADE3, TSPAN12, RMI2, RBPMS, GPRC5B, INHBB, CXCL14, TGIF1, ELK3, PBX3, UBE2I, CAMTA1, RAD21, SDC1, ERCC8, RCN2, DLX2, SCAMP4, CCDC50, PRDM5, MCM8, CDC25C, WDHD1, KCNK5, ADIPOR2, HES5, RXRG, PTPRC, IRAK1, FZD2, NEMP1, CD82, SHROOM1, SNX1, PTK7, ARAF, IDH2, NTNG2, AURKB, TMEM243, TRMT112, GADD45G, EPHA5, NCAPG, IPO11, CCDC188, ERAP1, TRAPPC10, BUB1, AIF1, TFAP2C, OTUD7B, CCN1, KCNA2, FYN, TIMP1, CRTC3, CDKN2C, CFP, DMAC2, FUBP3, BIRC2, MMRN2, RBM38, GOLIM4, MFNG, EPHA4, CHEK1, SF1, VIM, CENPA, CYTL1, BAZ1A, P2RY12, TLR7, DACH2, TRERF1, EPOP, CAST, MSH2, GAS2L3, CAPS2, FAM117A, RCN1, PIM1, RDM1, ALDH4A1, DACH1, WDR62, CENPV, TSHZ2, CCNJL, EGFLAM, ASRGL1, SEPHS1, SH3RF1, HTR1D, SKA1, IGFBP7, ASCL1, HMG20B, CHRDL1, THBS1, HIPK2, QRICH1, CHAF1A, GPR108, LAPTM4B, RGMB, TPP1, SEMA5B, CITED1, INAVA, ICAM2, TMTC2, TIAM1, ARFRP1, TBXA2R, SLC25A37, SMAD5, RECQL4, CMAS, HJURP, APCDD1, WDR76, PAIP2, HEG1, RAN, LYN, NCAPG2, EVC2, SYT9, VWA3B, EAF1, MSI1, PLK1, LHX8, POFUT3, LIFR, MXRA8, MARCKS, PLS1, RNF144A, WDR5, SNRNP40, SMOC1, MCM10, ROBO1, SNRNP35, PPA2, DTL, KIAA1755, ANAPC16, VARS1, CALCOCO1, PSAT1, PAX7, BRCA1, EXOSC9, DHX30, ALCAM, CNTRL, ITSN1, ACTC1, FERMT2, ZBTB39, SZRD1, SDC4, FARS2, ELAVL2, PHF19, THAP9, CCNF, PLA2G3, FEM1A, ECI2, PAK4, NHERF1, EBF1, CD74, NRBP2, SIX3, HSPA14, SORCS1, ABT1, NES, GINS3, GPX8, PRTFDC1, PRR11, MYBL2, PLPP3, BNIP1, SGO1, RAD23A, CD9

Column: 42003_2026_10802_MOESM3_ESM.xlsx-e28CPIZ_results-Unnamed_1
Genes (605): FAABTP, CLASP2, APP, MPP3, JADE1, SESN3, DNAJA2, IDH1, RXYLT1, CACNA1E, DOCK3, TPBG, RAB11A, CADM4, CDIPT, SPOP, ATP13A4, SLC2A3, TM7SF3, CORIN, ANKDD1A, FHOD3, NPTX1, TMEM9B, CPNE8, RPP40, NUDCD1, BBS12, DEPTOR, EPCAM, TXNDC16, RGS4, EPHB1, DNAJC7, PCDHA1, OSBPL3, COL4A6, ZEB2, MSTN, SCD5, ATP6V1A, SFRP2, NELL2, OSBPL6, PPFIA2, DPYSL4, PSD2, TRPC7, SLC22A6, STMN4, SUSD4, RAB3IP, ENTPD6, RDH12, FH, NRCAM, SMARCA2, PIP4P2, TERF2IP, TSC22D3, RDH11, SERINC1, RTN4RL1, SLC35F3, ZNF844, LRRC4C, ABCC4, KCNK10, TSHZ3, TRUB1, SLITRK1, FRMPD1, SH3GL2, LRRC46, SPINT2, IFT57, LRRTM2, TBCB, MAP2K4, PRICKLE1, ZNF641, RUNX2, DDX46, SLC35F1, DRP2, ALG9, SH3GL3, GPD2, FNBP1L, COMMD4, LRRC57, GAS7, DPYSL2, CAMK2G, BCL2, EDA, GDPD5, GABBR2, PRICKLE2, ARAP2, CHST10, SCAMP1, HCN1, PREPL, RNF170, RIC3, SNAP91, ERMP1, RAB18, LPGAT1, RAB23, FUCA1, PARM1, DNAJC27, DPY19L3, FKBP1B, MESD, GRAMD1B, HARS1, PRKAA2, SSBP2, SMAP2, SLC38A7, TMEM231, TTLL1, ARSK, TOX3, PDE1A, NCALD, MRPL34, ARL2, NCAM1, LINGO2, B3GAT1, ZBBX, ATP6V0B, MAPDA, INA, TCTN1, CCDC71L, KCNJ3, GSG1L, GLCE, CAMLG, PIGX, SH3GLB1, ATP6V0D1, FOXJ3, EIF2B2, KDM4C, EFNA5, UROD, CPLANE2, FASTKD3, SYT7, TUSC3, DIP2C, RRAGD, GREM1, DOCK9, LCMT1, CCDC32, HDDC3, CC2D2A, IER5L, MEIS1, REPS2, KLHL3, EPB41L1, SERINC3, IER5, ZNF385B, PCNX1, CDHR1, PGK1, NDFIP2, ASB13, KCNMA1, CA11, ITFG1, SYPL1, BRINP2, SCN2A, HIVEP2, AMN1, SLC1A1, MCPH1, TOMM34, TTC9, SPATA7, FAM135B, GPR26, BMAL1, SMYD3, PRSS23, KIT, OSCP1, FAF1, USP33, CISD1, PLD3, IPO5, FDXACB1, RAB33B, DCAF6, TIMP3, NDRG3, STAM, MYCN, SDK1, PCMT1, SV2A, CFAP119, PNMA2, GRM3, ATP6V1D, GDAP1, CHSY3, GPC3, HPSE2, SLC25A4, POLR1E, GGH, SPRN, CRIM1, PHKB, CNTN4, DLAT, CXADR, NECTIN3, ABHD6, NEDD9, LARP1B, ZC3H12B, CLMP, ATP6AP2, UBR5, CNIH3, SLC9A7, UBE3D, CADM1, LDB2, KIF9, MAN1A2, PSMF1, PLPP4, JAKMIP3, GART, XXYLT1, ZNF394, RGS9BP, RYR3, BEX5, DHX57, MIOS, NRG3, SLC24A2, TTC5, PFKFB2, CHST11, GARNL3, PCMTD2, NCOA7, ZW10, RGMA, ADK, ASTN1, FBXL2, SERPINB8, SUCLA2, IFRD1, CCDC112, ACSL4, GGNBP2, PLPPR5, LRATD2, ANKMY2, CHL1, PPP1R9A, SLC25A26, DPH5, SMYD5, RGS7, CLGN, LINS1, GFRA2, NDUFAF7, ZDHHC9, WDR41, TMEM108, NTRK2, HS3ST4, FAM3C, NBEA, DNAJC6, ZDHHC6, PM20D2, GNPTAB, PTH2R, SULT4A1, PLAA, TRIT1, PRIM2, CCDC191, KIFC2, S1PR2, FMN2, FGGY, HEXA, SEMA3E, XPR1, MRPS11, MEF2C, FOXP2, CYP4X1, ZNF566, ACVR1B, VPS26C, SEC31A, PLCB1, IL17RD, CTSF, MB21D2, TMEM132A, NTRK3, KIF3A, LUM, TTC23L, PGRMC2, CPVL, VLDLR, JAKMIP2, SNAP25, AREL1, RHOU, PLD5, SLF1, FAM169A, EXTL2, CAMKV, SLC41A2, PHYHIPL, GABRA1, DRD1, CLIP4, PIPOX, LHX1, FBLL1, TXNIP, LIN7A, IGSF21, NOL11, PDHB, TDRKH, CAMK1, REEP5, PKHD1L1, ACP2, SH3BP4, TMED3, B3GLCT, NWD2, TRPV2, IFT172, QDPR, CAT, MIA3, OSBPL1A, FBLIM1, NCOA1, NAMPT, AFTPH, TTC13, ARL4C, PEX3, IDH3A, DDIT4, TRIM2, KAZN, PHF24, NPHP3, ORMDL1, LCORL, TMEM17, CNKSR3, OLFML3, DNAAF10, PPARGC1A, TMEM35A, GNAO1, PABPC5, ARHGAP12, IFT52, FOXJ1, PRDM8, KAT6B, TIPRL, PLPP1, FBXL4, PRSS35, TEX14, MRPS30, ADAMTSL1, KCNIP1, PTPRZ1, SCUBE3, TP73, TSPAN7, ZNF420, VPS50, EPM2A, BACH2, SCG5, SORT1, CCK, APTX, BPNT1, NUDT9, EPDR1, CCKBR, STXBP5L, PPP2R5A, ATP6V1H, GM2A, PPP4R4, ATXN7L1, ALDH1B1, TXNDC15, TRPC5, GABRB3, NRG2, SCN3B, HMGCLL1, GOT1, BRINP1, LMO7, CPPED1, SLC29A2, SUPT3H, MDGA2, EMC7, AMPH, OS9, PITPNC1, SLCO4A1, NCKAP5, ETFA, WIF1, RIBC1, ANKRD44, HOOK1, RORB, DCAF17, PMM1, GGT7, ARMCX3, ARMCX1, TMEM181, DNAJC12, DENND2C, CYRIA, PARN, SV2B, REV1, INIP, GABRG2, GPR85, ARPP21, SRPK2, DIPK1A, EPHA7, SNX7, TTC23, GRIA3, EDEM3, LMAN2L, VIPAS39, TMEM63B, PEX1, MINPP1, TMEM117, TRIM23, SLC9A6, CPXM2, GOLM2, SECISBP2L, SSX2IP, SYBU, BBOF1, SEC11C, GUCY2D, MYLIP, EMC3, BLVRA, RTN1, USP37, GALNT9, TMOD3, TENT5A, MMUT, LHFPL5, PTGER4, CBLB, ZNF713, METTL24, EIF5A2, SCUBE1, LRRTM4, EXOSC1, RPRM, SEL1L, ZFPM2, CAMK1D, ALKBH8, B3GNT6, SLC4A8, PCYT1A, KHDRBS2, TNR, GPATCH11, THNSL1, ABI1, ELOVL4, SIAH3, TNNT1, CPEB4, BDNF, REEP2, SLC25A12, TMEM240, ARMH4, SLC4A10, ME1, MRPL19, SLC26A11, FEZF2, ATG4A, CDH13, COPRS, UST, GPR37, ZC3HC1, CHMP2B, ATP2B1, NETO2, MCU, FGF18, NRBF2, SOX5, KCNK1, PBX1, NECAP1, WDR5B, CCSAP, FAM135A, CDH6, FIG4, PDIA2, SOBP, ADAM23, PDE4B, LSM11, NIN, BCS1L, OXR1, PCDH9, DAB1, ELAPOR2, SLC39A9, TMEM9, KCNK12, REXO2, SV2C, RNF34, RTN3, BRMS1, NAB1, MTRES1, STPG4, SLC30A4, PKP4, GABRB2, NREP, CCDC47, DYNC1I1, TBC1D19, TBCK, OBI1, NDRG1, ARL6IP5, KATNBL1, GABRA3, CSPG5, OSGIN2, CDH2, LRRTM1, WASF1, PTPRA, LRRC3B, KCNV1, ASB8, SYT6, RAB3C, TIMM21, TOX
